Paper: PMC9066048
Source: Rummagene, which extracts columns of genes from supplementary tables. Genes are given as human symbols even where the study used another organism, and not in the table's order.

Column: v1.xml--RNAPII_subunit
Genes (12): POLR2K POLR2J POLR2C POLR2B POLR2D POLR2I POLR2H POLR2F POLR2G POLR2E POLR2A POLR2L
